Paper: PMC13578270
Gene lists read by software from the paper's tables and supplementary files (Rummagene). Names were converted to human gene symbols, whatever the organism studied; row order is not kept.

Column: 44276_2026_249_MOESM4_ESM.docx-4-Target
Genes (6): CD68, CEACAM1, FABP4, PLXNB2, SEMA4D, TGM2
